Paper: PMC11244033
Gene lists read by software from the paper's tables and supplementary files (Rummagene). Names were converted to human gene symbols, whatever the organism studied; row order is not kept.

Column: peerj-12-17658-s002.xlsx-Fencing-DJ_Female-First_Name; peerj-12-17658-s002.xlsx-Fencing-CMJ_Female-First_Name
Genes (5): C3, C6, C2, C4A, C5

Column: peerj-12-17658-s002.xlsx-Diving-CMJ-Last_Name
Genes (5): ATP5PF, F3, F7, F2, F5

Column: peerj-12-17658-s002.xlsx-Swimming-CMJ-First_Name
Genes (6): MSH5, GPANK1, C6orf47, PRB3, BAG6, CLIC1
